Paper: PMC11382878
Gene lists read by software from the paper's tables and supplementary files (Rummagene). Names were converted to human gene symbols, whatever the organism studied; row order is not kept.

Column: jciinsight-9-168825-s098.xlsx-Figure_4A-Fig_4A_glycolytic_gene
Genes (5): ENO2 HK1 HKDC1 LDHA PKM

Column: jciinsight-9-168825-s098.xlsx-Figure_4B-Fig_4B_TCA_cycle_gene
Genes (8): ACO2 IDH2 OGDH SDHB SDHC SDHD SUCLG1 SUCLG2

Column: jciinsight-9-168825-s098.xlsx-Figure_S2-Gene
Genes (61): ATP5F1A ATP5F1B ATP5F1C ATP5F1D ATP5MC1 ATP5MC3 ATP5ME ATP5MF ATP5MG ATP5PB ATP5PD ATP5PF ATP5PO COX19 COX20 COX4I1 COX5A COX5B COX6A1 COX6A2 COX6C COX7B COX7C COX8A DMAC2L MT-ATP6 MT-ATP8 MT-CO1 MT-CO2 MT-CO3 MT-CYB MT-ND1 MT-ND2 MT-ND3 MT-ND4L MT-ND5 MT-ND6 NDUFA1 NDUFA11 NDUFA13 NDUFA2 NDUFA3 NDUFA7 NDUFB1 NDUFB3 NDUFB7 NDUFB8 NDUFC1 NDUFC2 NDUFS5 NDUFS6 NDUFV1 NDUFV2 NDUFV3 SDHB SDHC SDHD UQCC3 UQCRB UQCRH UQCRQ
